Paper: PMC7903608
Gene lists read by software from the paper's tables and supplementary files (Rummagene). Names were converted to human gene symbols, whatever the organism studied; row order is not kept.

Column: 12885_2021_7900_MOESM2_ESM.docx-0-Gene
Caption: QuantStudio 6 Flex system (Applied Biosystems, USA) with the following conditions: 95 °C for **1**  Additional file 2:. Supplementary Table S1R3
Genes (5): DSCAML1, GAPDH, HAS1, MLEC, OLFM4
